Paper: PMC10259259
Source: Rummagene, which extracts columns of genes from supplementary tables. Genes are given as human symbols even where the study used another organism, and not in the table's order.

Column: oncotarget-14-28457-s002.xlsx-Table_S1-Unnamed_19
Genes (21): CDH1 STK11 BRCA1 MSH2 CDKN2A CHEK2 PTEN MUTYH MLH1 RAD51C BMPR1A NBN BRIP1 TP53 APC BRCA2 MSH6 PALB2 ATM PMS2 BARD1

Column: oncotarget-14-28457-s002.xlsx-Table_S1-Unnamed_24
Genes (16): MSH6 PMS2 APC MUTYH MSH2 NBN BRCA1 ATM PALB2 CHEK2 BRCA2 RAD51D CDH1 MLH1 TP53 BRIP1

Column: oncotarget-14-28457-s002.xlsx-Table_S1-Unnamed_29
Genes (9): BMPR1A CHEK2 MUTYH MLH1 APC BRCA2 ATM MSH6 MSH2

Column: oncotarget-14-28457-s002.xlsx-Table_S3-Unnamed_7
Genes (22): RAD51D STK11 TP53 BRIP1 BARD1 CDKN2A BRCA2 PTEN PALB2 MLH1 BMPR1A RAD51C MSH6 MSH2 CHEK2 NBN PMS2 MUTYH APC ATM CDH1 BRCA1
